Paper: PMC12332167 (part 3 of 3)
Gene lists read by software from the paper's tables and supplementary files (Rummagene). Names were converted to human gene symbols, whatever the organism studied; row order is not kept.

Column: 262_2025_4102_MOESM1_ESM.xlsx-Supp_T1-Zheng_Exhau_T_Cell
Genes (76): CTSD, CREM, ACP5, IL2RB, TOX, LAG3, ID3, VCAM1, MTHFD1, RAB27A, YARS1, CCL3, FUT8, CD38, RGS1, IFNG, DUSP4, WHRN, GZMB, PHLDA1, PARK7, TIGIT, GALM, UBE2F, CCND2, PRDX5, STAT3, SARDH, HLA-DMA, PRF1, MYO7A, TPI1, CXCR6, VAPA, WARS1, NDFIP2, SYNGR2, HMGN3, AKAP5, ADGRG1, TRAFD1, ITM2A, PDCD1, IFI35, AFAP1L2, ENTPD1, SNAP47, IGFLR1, FKBP1A, RALGDS, LYST, PRKAR1A, NAB1, LAYN, CHST12, CD27, HLA-DRA, MS4A6A, TNFRSF1B, RGS2, MTHFD2, BST2, SIRPG, MYO1E, HAVCR2, PKM, ITGAE, TNFRSF9, PRDM1, CD2BP2, CXCL13, ICOS, CSF1, CTLA4, CD63, SNX9

Column: 262_2025_4102_MOESM1_ESM.xlsx-Supp_T1-Guo_Exhau_CD8
Genes (82): ACP5, CD38, TPI1, PRDX3, GZMB, GALM, VCAM1, APOBEC3C, PDIA6, DYNLL1, TNIP3, IDH2, ISG15, ENTPD1, ITGAE, SAMSN1, SNAP47, HLA-DRB5, LAG3, DDIT4, HLA-DRA, RBPJ, TNFRSF1B, CTSD, HMGN1, CD63, SARDH, SNRPB, PSMB3, ANXA5, IFI35, FKBP1A, CTLA4, IGFLR1, CCND2, CKS2, COX5A, ATP6V1C2, NDFIP2, KRT81, RAB27A, RGS1, PSMC3, SIT1, ITM2A, KRT86, CCL3, BST2, HAVCR2, FABP5, CXCL13, PDCD1, MYO7A, TOX, STMN1, TIGIT, PTTG1, FASLG, DUSP4, DNPH1, SIRPG, IFNG, LAYN, CD82, PSMD8, COTL1, TNFRSF18, CD7, SYNGR2, BHLHE40, PHLDA1, RANBP1, CXCR6, PRDX5, PSMD4, CDK2AP2, PARK7, GPR25, UBE2L6, CD27, TNFRSF9, RGS2

Column: 262_2025_4102_MOESM1_ESM.xlsx-Supp_T1-Guo_Exhau_CD4
Genes (37): MYO7A, DUSP4, RBPJ, IL21, TNFSF8, IL6ST, TMEM243, ITM2A, PDCD1, MTHFD2, NAP1L4, ITPR1, DTHD1, COTL1, CTLA4, ZBED2, PTPN13, IRAG2, ALOX5AP, SMCO4, NR3C1, SRGN, RGS2, FKBP5, CD200, CCL4, YWHAQ, BTLA, CXCL13, IFNG, LIMS1, RGS1, TOX, SNX9, ID2, CREG1, RNF19A

Column: 262_2025_4102_MOESM1_ESM.xlsx-Supp_T1-Guo_Supp_Treg
Genes (388): SQOR, NAMPT, SEC14L1, COMMD3-BMI1, RANBP1, SUMO2, RTRAF, FOXP3, TBC1D4, CMC2, IL32, SNX5, ATP6V1C2, STAT3, NEDD9, CISH, ATOX1, HSPA1A, PHLDA1, TPP1, NFAT5, UBE2L6, CST7, CKS2, SIRPG, PTPN22, LY75-CD302, IL4R, HLA-DMA, PIM2, FANK1, HSP90AB1, ZBTB32, FDPS, SLC3A2, BBLN, ACOT9, SLC5A3, AGTRAP, GTF3C6, ARPC1A, NUDT5, STIP1, CAVIN3, CXCR6, GLRX, NDUFS6, MIIP, LMNA, EMC7, RAB5C, POMP, NDUFA6, HADHB, CRADD, SEC11C, SNX17, NDUFC2-KCTD14, TXNDC17, NDUFB3, CLNK, TIGIT, CACYBP, SPOCK2, ARPC1B, COL9A2, SUMO1, ARL6IP1, CD177, PSMA7, BATF, PMVK, NCALD, PRDX5, FAM53B, GRSF1, THADA, GRINA, MAST4, PSME2, CADM1, IRF5, GADD45A, MAN1A2, NAGK, FLVCR2, PPP1CA, SMS, PAIP2, LRRC61, CDKN1A, NDFIP2, RBX1, IL1R1, DESI1, SYNGR2, APLP2, LYST, COX5A, ADPRH, VMP1, VDR, TRAF3, ISG15, PSMB3, IL27RA, ACTA2, COX8A, TNFRSF8, ANKRD10, CCT3, ST6GALNAC6, PHACTR2, TGIF2-RAB5IF, PHPT1, WSB1, C7orf25, TPM4, SCO2, ADAT2, HSPA1L, GALM, CREB3L2, HSPB1, IL1R2, HDAC7, KCNN4, RNF181, HTATIP2, PSMD1, ADORA2A, CXCR3, SEC61A2, TFRC, CREM, IFI27L2, PSMD4, GBP2, LY75, CEACAM1, ICOS, TMEM154, GPX1, EPHX2, GSTO1, SLC39A1, PSMB6, CD74, AP2S1, NINJ2, ADRM1, RHOC, CHMP2A, CORO1B, AFTPH, CD83, IL2RB, LAMTOR5, CSF1, UCP2, GBP5, PRDX2, VCF1, IL18R1, DNPH1, CMTM6, PRDX3, BUD31, IKZF4, CCND2, SLAMF1, TRMT112, VAMP8, CD79B, CD58, ACP5, RAB10, DOK2, LAIR2, IL12RB2, CD79A, NOP10, IGFLR1, GNG5, SLC38A2, NINJ1, PSMB1, DDOST, PHTF2, ILF2, PSMD8, SRA1, JPT1, SDC4, ELOF1, DPYSL2, CD7, ACTR3C, MOB3A, SURF4, ATP6V1B2, LGALS1, PPM1G, CD82, RHBDD2, HM13, LAP3, ZC2HC1A, SAT1, TRAF1, ENTPD1, CUTA, TPI1, LMCD1, CCL22, TRIM69, LAYN, ITFG1, PTTG1, SNRPC, PRDX1, HLA-DRB5, DYNC1I2, CDIP1, NAB1, SH3BGRL, HLA-DRB1, LAPTM4B, PKM, PRF1, TNIP1, HLA-DQA1, C12orf57, PSMC3, BABAM2, GABARAP, NIBAN1, SLC43A3, PRNP, NSF, BST2, SPATS2L, SLC16A1, ATP5MF, NCOA3, MRNIP, CCDC22, COX17, APOBEC3C, ENO1, TAGLN2, SELENOK, OS9, CASP1, PAM, TNFRSF18, ASB2, AP2M1, ISOC1, NDUFB8, IFI35, ID3, TOX2, OTUD5, IL21R, TNFRSF4, ATP5F1B, CUL9, PTPN7, PDIA6, LPXN, ETV7, COMT, IRF2, VCP, TBC1D8, CD80, ROMO1, GBP4, STAT1, TXN, FKBP1A, NDUFAB1, UBA1, GOT2, HLA-DRA, OAS1, EFHD2, HADHA, NDUFC2, CTNNB1, IFI6, IL2RA, TIMM17A, LSM10, SERPINB9, CALR, EBI3, COX7B, HNRNPLL, HAVCR2, GK, ATP5MC3, OAS3, BCL2L1, PTP4A3, CTSC, DYNLL1, COX7A2L, RBBP7, LTA, TAX1BP1, NDUFA12, SAMSN1, RHOG, STARD7, MX1, GCNT1, NRBP1, SH2D2A, MZB1, PRG2, PTPRJ, TPMT, FANCL, TLK1, RAD9A, SLC35F2, TNFRSF9, HPRT1, IL12RB1, INPP5F, TXN2, PFKP, HLA-DPA1, MAP1LC3A, CALM3, GNG2, PMAIP1, BTG3, PSMA2, REL, DUSP2, RPS27L, CYCS, EPSTI1, TMX1, PARK7, RAB5IF, LASP1, MAGEH1, TYMP, CTNNA1, C3AR1, SAMD9L, PPP1CB, TNFRSF1B, IRF9, PSMA5, CARD16, SNX9, MRPS6, CCR8, COPS6, PSAP, SLC25A3, DUSP4, COMMD3, IDI1, NME3, PSMA4, SLC25A5, CD70, EDF1, GATA3, PSMC2, LAMTOR2, ARPP19, UBE2N, SQSTM1, WHRN, DYNLRB1, MRPL51, CTLA4, PSMB4, SFT2D1, TNIP3, PPA1

Column: 262_2025_4102_MOESM1_ESM.xlsx-Supp_T1-Guo_Activated_Treg
Genes (247): PRDX5, TPM4, LAPTM4B, PSMD2, ACADVL, BUD31, DCPS, CAP1, CCT7, TXN, SNRPC, SYNGR2, SQOR, PSMD6, IFI6, BCL2L1, TNFRSF18, PSMD14, TMED9, KCNN4, SPCS1, ACOT9, COX17, NDUFS6, REL, CTNNA1, SELENOK, HNRNPM, ENTPD1, IL21R, TPI1, CXCR6, DUSP4, GOT2, POMP, SEC11C, MRFAP1, PTPN6, ATP5MC1, ACSL4, TNFRSF9, PPA1, APOBEC3C, MRPL20, CCND2, SH2D2A, PSMA2, RBX1, CCDC124, APLP2, LGALS3, CAVIN3, HSP90AB1, PSMD7, FKBP1A, COX5B, BANF1, ID3, TNFRSF1B, PRMT1, MRPL14, NHP2, TXNDC17, SDC4, SLC3A2, LRRC61, NAMPT, MAP2K3, LAYN, EFHD2, VDR, SF3B5, MRPL24, RAB1A, IGFLR1, CD63, CD82, EDF1, PRNP, HINT1, AHSA1, LDHA, VDAC1, YWHAE, GSTO1, GRINA, ATP5MF, RTRAF, NDUFB2, SERPINB9, TBCB, CCR8, LY75, GLRX, DNAJA2, PSMC3, IL2RB, TRAPPC3, YIF1A, ANAPC11, RBM3, NME1, TRAPPC4, PPP2CA, ACP5, CYCS, FUBP1, PHLDA1, CMTM6, LGALS1, CEACAM1, SF3B6, EMC7, GFUS, NDUFC1, AKIRIN2, TYMP, BIRC3, PRF1, IL1R2, SMS, GNG5, LAIR2, CTNNB1, PDIA6, TFRC, NDUFAB1, EBNA1BP2, CTSC, ATP5PD, PRDX1, SURF4, AURKAIP1, PDCD5, TMEM50A, ZBTB32, CST7, TUBA1B, ATP6V0E1, CKS2, UCHL3, TPMT, APOBEC3G, PSMD11, HNRNPR, MYO1G, ATP5MK, MRPS6, EMP3, U2AF1, YWHAQ, ID2, ATP5MC3, PARK7, ATOX1, PSMB1, NDUFA12, RHOC, MVP, TMED10, OSTC, ICOS, VIM, PRDX2, HADHB, STIP1, HSPA5, SNRPD3, NDUFS4, RANBP1, DNAJC15, PRDX4, EBI3, HSP90B1, PIM3, CHMP4A, TRAF1, RAN, VCP, S100A11, TNFRSF4, UBE2V1, PHB1, UBE2N, ATP6AP2, COX8A, CD177, PTTG1, MRPL3, DNPH1, RBBP7, BEX3, GALM, BST2, IL1R1, MRPL51, PSMA5, HAVCR2, CCT5, CXCR3, PDIA3, DOK2, PHB2, TNFRSF8, CRADD, NDUFB11, PPP2R1A, SAT1, DNAJA1, ENO1, PDHB, PKM, ATP6V1C2, CCL22, PSMB4, CD79B, ITPA, ATP1B3, NR4A1, HAPLN3, SELENOT, HSPB1, NDUFA7, LMNA, CCT2, ILF2, ANXA7, PSMB6, ILK, PFDN2, VAMP5, CSTB, COMMD1, GCNT1, HTATIP2, PGK1, PTPN1, IL4R, CD83, SLC25A3, NDUFC2-KCTD14, DYNLL1, NDUFB6, SPAG7, PRELID1, ANXA2, WDR83OS

Column: 262_2025_4102_MOESM1_ESM.xlsx-Supp_T1-Hanada_Reactive_T_Cell_NSCLC
Genes (19): HAVCR2, BATF, CD70, SIRPG, LAYN, ANKS1B, ENTPD1, TMEM121, ASB2, GZMH, PDCD1, TNFRSF9, TTN, HMOX1, TIGIT, NHS, LRRN3, IL7R, CD27

Column: 262_2025_4102_MOESM1_ESM.xlsx-Supp_T1-Feldman_CD8_B
Genes (1102): SEC24C, GDI2, OASL, ARL6IP5, CTSB, NUCB2, ZNF410, GNG5, GPAA1, UQCRC1, CLIC1, YARS1, RALGDS, NUBP2, NDUFA13, MCM7, GRB2, IRF4, RGS3, ZYX, ARHGEF3, RSU1, ADAR, TRAF5, LRBA, EMC4, SLC25A11, CAP1, ELMO1, RAB11B, RANBP1, PDIA4, MEA1, HLA-DRB5, ATP6AP2, HK1, DPF2, SF3B2, NELFCD, OGDH, SNU13, COX7C, DAXX, DOK2, ARPC4, CKLF, SF3B5, PAK2, NDUFB9, LAMTOR1, ACTR3, JAKMIP1, VPS26A, ADSS2, SSR3, ATP5PO, MPV17, ATP5F1C, LGALS1, ISG15, DNAJC8, SERPINB1, GRSF1, YIPF3, CNOT8, TWF2, OST4, ATP5MG, OSTC, ITGB1BP1, AAMP, OAS3, EIF3C, ARCN1, LASP1, OS9, IAH1, TINF2, SKA2, CIAO1, USP10, CYC1, RNF4, STXBP2, TMED2, BUB3, FIP1L1, ADRM1, CYRIB, GSTP1, HPS1, NDUFS3, EIF2S2, GALM, PSMC5, CAPRIN1, TRAFD1, APOBEC3C, NUDT22, LYPLA2, PRDX1, CASP3, GTF2I, TXN2, COX7B, ZC3H7A, BBLN, PDHB, BLOC1S1, LSM7, IFI6, DAP3, PSMB1, RWDD1, RAN, WDR1, CDC123, SHKBP1, CD38, ATP6AP1, PSMB9, ERH, TIGIT, TKT, SNRPC, SEC13, LCP2, UBASH3A, CAPZA2, CXCL13, SMARCE1, SSU72, ATP5MC2, FUT8, NDUFA11, MCRIP1, ERCC1, KARS1, PRRC2A, ZCRB1, RHBDD2, CCT2, LMAN2, RABGGTB, SPCS1, CASP4, PSME3IP1, EID1, HSPB1, AK2, CYBC1, CERS5, TMEM219, SRP9, PFKL, UBE2V2, NHP2, PSMB3, SMC4, DENND2D, PYCARD, ATP5MC3, JTB, AURKAIP1, SLC25A5, TOR1AIP1, GHITM, PSMB8, VCP, NELFE, ANAPC5, CD164, MDH2, SLFN12L, HOPX, SPCS3, EXOSC10, SEC11C, XRCC5, ASXL2, FERMT3, CNOT9, BIN1, CMTM6, PSTPIP1, GYG1, CCR5, NDUFS2, COX8A, BUD31, ABCA2, PSD4, NSD1, PDCD10, RAP1GDS1, CD82, NDUFA12, IRAG2, ID3, GORASP2, NDUFB3, TALDO1, ANP32B, HAVCR2, PSMD14, FAM32A, BABAM1, HMGB2, TPST2, DGKZ, HM13, CLTA, TUFM, ZNF106, NT5C3A, CHCHD2, DNMT1, ARHGAP1, SSR4, RPS6KA1, PKN1, PSMA2, GOLM2, HSPA4, XRCC6, COMMD6, S100A4, SUB1, DNPH1, SNRNP40, ARHGEF6, STOML2, CAPZB, RBX1, PCIF1, HCFC1, BACC1, HDLBP, FASLG, COX6A1, PSMC1, TEX264, ARLN, DR1, MED28, SSNA1, PAG1, LAT, USB1, SDHD, DGUOK, VAMP8, PCMT1, RNASEK, NOP10, GTF2A2, EXOC7, NUP50, CLPP, MRPL51, NUDT5, ITM2A, COPZ1, ZC3H15, IP6K2, MTHFD1, PRKAR1A, MYO1G, GPS2, TCERG1, SSBP1, ZBTB38, GIMAP7, PJA2, GTF3C1, CEP57, SELENOS, CACYBP, ERP29, SH3GLB1, VDAC3, BECN1, NDUFB2, MAP4, AKR1B1, CIAO2A, CASP2, TNFRSF1B, SYNGR2, CHMP4A, PPP2R1A, PSMD7, LAG3, STAT2, SNRPD3, SLBP, CDK6, MCM5, IDH3B, BOLA2B, PRDX6, SNX5, SP140, MYDGF, CHMP1A, ILK, FBXO7, PSME2, KIF22, HLA-DRA, FAS, PSMF1, SNX6, HIGD2A, PPCS, IKZF3, AP2S1, TOX, CYTH4, ANXA7, SNRPA, PTBP1, CCND2, ATP5F1E, C18orf32, CXCR3, NKG7, CDK2AP2, HP1BP3, RHOA, MACROH2A1, CNP, STAT1, COX5A, PDAP1, USP22, CXCR6, ATP5F1A, REEP5, POLR1D, TMCO1, PSMD9, GPRIN3, P4HB, NDUFA1, PIM1, SS18L2, U2SURP, EPSTI1, ADIPOR1, TRAF3IP3, APOBEC3G, MPG, RNF181, TPR, SELENOW, EIF3I, CTSA, MRPS7, CMC1, ACAA1, ICAM3, NDUFA6, RBCK1, PSMA1, MDH1, MTG1, EWSR1, ITGAE, PUF60, IFI16, RAB1B, POLR2L, SELENOT, PARP1, MOB1A, PRELID1, COPE, NMT1, RTRAF, SNRPE, HADHA, FDFT1, ANP32E, NDUFB6, SF3B4, PSMD13, MX1, EXOSC9, ANXA11, NUCB1, CCT7, DLD, SIVA1, DECR1, TRAPPC1, HINT1, RPS19BP1, SURF4, EIF3CL, ABI3, MRPL20, SRGAP2, ATP6V0B, SLX1A, DDB1, CLNS1A, PVRIG, KDELR2, CHMP5, ASCC2, CD84, LAMP2, ANXA6, FPGS, AP1M1, NT5C, PEBP1, RAPGEF1, TYK2, YWHAQ, RALY, PARP9, GATD3, SEC11A, DERL1, MLF2, CNOT7, PLSCR1, IFT25, CCL3, USP4, CYB5R3, INPP4B, GZMH, ACTR1A, ATP6V0D1, F2R, GFUS, MRPS6, NAA38, ARRDC1, ATP5F1B, HMGN2, RPA1, USP39, RHOC, TCIRG1, FARSA, UBE2V1, SUMO1, MRPS34, CYCS, PPM1M, PSMD2, UQCR10, MAP2K3, HSD17B10, DUT, DNAJB11, COX7A2L, TMEM9B, LCK, METTL23, ATP6V1F, PARVG, CBX5, CMC2, CNPY2, CTSD, TMPO, TIA1, PPM1G, GPR171, DRAP1, TXN, NUCKS1, ATG3, DGCR6L, CRKL, PSMC3, GOLGA7, HNRNPR, MPC2, AHI1, H2AZ2, ZNF706, SQOR, PHF11, VCAM1, GBP2, FKBP1A, NDUFB7, EIF3H, ARPC3, TSG101, SNW1, TMED9, TMED10, PNRC2, PIN1, C19orf53, UQCRFS1, CANX, TBCB, ARL8B, CNIH1, GOLIM4, UBE2L3, NCOA4, HMGN1, RAB11A, LAP3, MOB3A, ARFGAP2, IRF2, FYTTD1, NME1-NME2, POMP, PSMA3, OTUB1, ATXN10, ATF6B, POLD4, SEC61B, PON2, RAC2, TMEM14B, PSMB10, HLA-DQA1, ATP5MK, SNRPG, APOL2, MICOS10, DBI, MCTP2, DCTN2, ROMO1, PA2G4, ENSA, SYNRG, UQCR11, UBE2A, APOBEC3D, WARS1, SDHB, CYB5B, HELLS, METTL17, STIP1, MTF2, NDUFS8, PPP1R18, FAM174C, PHLDA1, SPN, TARDBP, EIF2S1, BST2, PIGT, FLII, BSG, MEAF6, ST6GALNAC6, TCEA1, TPI1, COX6C, PSMD6, HNRNPA3, ECH1, U2AF1, BANF1, OAS2, PPIB, UBE2G1, BRD8, ATP5MJ, ANP32A, RNH1, PPP1CC, PRDM1, GIMAP2, ARL6IP4, PCNA, CBX3, SHFL, MRPS21, MAP4K1, MYO7A, NAA10, CNPY3, SF3B3, ATP5MF, MITD1, ATP6V0E1, SCAMP3, PSMD4, DNAJC7, SASH3, ATP6V0E2, LGALS9, KIF2A, BROX, SCP2, NDUFC1, TMX1, PHB1, DHPS, RPN2, PCNP, NRDC, JPT1, DARS1, PYURF, CAPN1, ARL6IP1, UBE2N, PRPF40A, COPS3, RAD21, COTL1, EDF1, PDHA1, GTF3C6, PSMB2, TRIM59, NDUFS6, GBP5, SNX17, NUTF2, PARK7, ADD1, ACTR2, LARP4B, UQCRQ, BCAP31, CARD16, PMF1, LIMS1, TRIM69, RAB8A, AP2B1, APEH, GABARAP, RNF167, SNRPD2, RABAC1, SLX1B, SNRPD1, PPT1, CD63, DCTN3, RFC1, DERL2, GBP4, STARD7, EFCAB14, CALM3, MTHFD2, PET100, NDUFB4, IL2RB, DNAJC1, COX6B1, MUS81, PTBP3, HLA-DMA, SCAMP2, NDUFS7, TOMM6, TSPO, ISCU, LSM4, ATP5ME, SLC75A1, PSMB6, PRMT1, LBR, ATP5PF, SUPT16H, PHB2, UBE2F, LYST, HMGN3, SAE1, DTX3L, LSP1, SRI, IRF9, DCAF11, HLA-DPA1, MYD88, DYNLL1, ARPP19, TMEM230, GMFG, GLRX3, TPM4, KLRD1, WDR33, XAF1, LSM12, BRK1, RGS10, FCRL3, PPIE, DDX39A, AP2M1, FBXW2, VPS28, ADORA2A, PEF1, TSTD1, ELOC, RER1, TOMM5, INTS11, MYL12B, SLFN5, NAPA, GPI, NUDC, POLR2E, CTSS, THYN1, SEL1L3, VPS29, CKAP2, SAMD9L, CMTM3, SNX14, IGFLR1, SPCS2, GPS1, HMOX2, PYHIN1, SNRPB, CCT6A, RASSF1, CCL4L1, TLN1, PSMG2, ARF5, ACTN4, CD2BP2, NEDD9, MDM2, SHISA5, GZMA, PSMA6, SDHAF2, PRR13, SH3KBP1, PSMD8, ELOB, CBX6, TAF9, OSTF1, PFKP, NDUFA9, UFC1, CIAO2B, MMADHC, ERAP1, HNRNPD, SERBP1, CNDP2, GIMAP5, CCL4L2, AATF, ARPC5, NDUFB11, SCAND1, ELOVL1, TMEM109, IFNG, ANXA5, STMN1, DEK, COPS6, ACP1, ATRAID, PRDX2, TMEM50A, PDIA6, SH2D1A, UBL5, LAMTOR5, EIF4H, POLR2J, UNC13D, PSMD11, NDUFV2, SF3A3, DCAF7, COXFA4, SH3BGRL, PRDX5, FIBP, ARPC5L, DYNLT1, SNAP47, DEGS1, PDCD6, NDUFB10, WDR83OS, VAMP5, BTG3, MIS18BP1, TLK1, MAT2B, IDH2, PTTG1, LRPAP1, NCKAP1L, EIF6, LSM2, UXT, SARNP, SRSF4, NDUFA5, PPP1CA, CTNNBL1, IFI35, CHTOP, VOPP1, TRPV2, ACSL5, GIMAP4, SYNCRIP, VDAC2, PAM, ITGB7, GSTO1, CASP1, CTLA4, SNX1, SS18, ZNHIT1, PARP14, NDUFA10, ESYT1, RHOG, EIF4G1, DENR, HLA-DRB1, GPR174, PITPNB, ZFR, TUBB, UBE2D2, NDUFA3, KXD1, PPP6R1, ATG4B, S100A11, GIT2, CHST12, CSNK2B, C12orf75, CPSF6, C2orf68, EBP, RBPJ, GBP1, SLC25A39, DCP2, APOL6, PSMA4, CLK3, CCNDBP1, TMEM258, CNPPD1, HNRNPH2, U2AF1L4, SDHA, UFD1, VAPA, ERP44, NFATC3, GABARAPL2, BAK1, RCSD1, IFI27L2, HLA-DPB1, DAD1, RPS27L, PCBP1, CCT4, DDOST, DYNLRB1, ENY2, ZBP1, SMIM7, CCDC12, ATP5F1D, TRMT112, LY6E, NONO, NPEPPS, ERGIC3, S100PBP, UBE2L6, SNRPF, PLAAT4, ST8SIA4, MFF, SUMO3, MT2A, PPA1, CALCOCO2, ETFB, TBCA, PGAM1, TMEM179B, HDAC1, SIRPG, SNX20, EMC7, FABP5, ARMC8, PIH1D1, RBM17, GLIPR2, SOD1, PSMB7, CCT3, OSBPL3, NAB1, SRP19, M6PR, SLAMF7, BCAS4, POLR2K, PDCD5, NEDD8, PCED1B, ENTPD1, VDAC1, ANAPC16, RNPS1, RAB29, SRSF10, MGAT1, HBS1L, RAB27A, MRPL28, MRPL10, TANK, YY1AP1, TIMM17B, HLA-DQB1, CNTRL, SF3B6, DBNL, RNF114, LTAP1, TMBIM4, FRG1, LAMTOR4, SRP14, NMI, NDUFV1, HNRNPF, DCTN1, KRTCAP2, YWHAE, CHP1, RTF2, EIF4EBP2, FMC1-LUC7L2, CCT5, PHPT1, EZH2, UBAP2L, CD27, SIT1, CHFR, FDPS, ABRACL, IRF7, SZRD1, TNFRSF9, ANKRD10, PSMC6, SSR1, UBA3, TAP1, SFXN1, SMC3, NOL7, TMEM140, AIP, TOMM22, MVP, ATP6V1E1, ARPC1B, CTSC, SFT2D1, NFAT5, CCT8, SLAMF6, NDUFAF3, RASSF5, RAB10, ATP5IF1, STING1, ACP5, LDHB, NDUFC2, BATF, TM9SF2, RBBP7, CLTC, PSMB4, GSDMD, SUMO2, CCL4, MED4, PRF1, HCST, RNF7, PTPN7, C12orf57, NDUFA2, NECAP2, MPHOSPH9, PPP1R7, HIGD1A, HMGN4, ACLY, PDCD1, ADGRG1, FIS1, PSMC2, ILF2, SELENOH, ANXA2, PSMC4, NDUFB8, RAD23A, MRPS16, VTI1B, CHMP2A, SDHC, MAPRE1, RPN1, ANAPC11, C11orf58, NUDT21, PLEKHJ1, GZMB, PSMA7, RO60, DNAJA2, ATP5PD, STMP1, UCP2, ETFA, PPP6C, C1QBP, IRF3, COX7A2, CSK, RPA2, GIMAP6, EIF4E, PRDX3, SRP54, TXLNA, RBBP4, ETNK1, UBXN1, MIF, COMMD3, HADHB, STT3A, MRFAP1L1, UBE2K, POLR2G, DCXR, EIF3M, AP3S1, UQCRH, OCIAD1, NDUFAB1, SEC61G, PKM, FBXW5, TOX4, ATP5PB, SNRPB2, METTL26, COX5B, PSMA5, PTPN6, CTSW, UBE2I, SPATA13, TESPA1, ARHGAP30, SNRNP27

Column: 262_2025_4102_MOESM1_ESM.xlsx-Supp_T1-Feldman_CD8_G
Genes (33): ZFP36L2, TSPYL2, MGAT4A, CSRNP1, FOSL2, PIK3R1, EGR1, PER1, RIPOR2, STAT4, REL, IFRD1, NR4A3, YPEL5, FOXP1, TSC22D2, TC2N, RGCC, IL7R, USP36, RGPD5, CD55, NR4A1, LMNA, NEU1, FAM177A1, BTG2, PFKFB3, PDE4B, MYADM, GPR183, SKIL, TCF7

Column: 262_2025_4102_MOESM1_ESM.xlsx-Supp_T1-Oliveira_TM
Genes (55): CCR7, ANKH, GPR132, S1PR4, GCLM, CD300A, TSPAN2, SYPL1, PCSK1N, TCF7, PXN, IL7R, RPS29, ANXA1, GPR183, TRMT6, C1orf21, RPS10, PRKCI, P2RY8, MCUB, S100A10, MARCKSL1, AP1S2, EEF1G, KDSR, EMP3, ANTXR2, LMNA, KLF3, VIM, AUTS2, GSTM3, BNIP3, BACH2, LYAR, HMGA1, ITGA5, CAMK1D, RARA, S1PR1, MBP, GABARAPL1, NSG1, CRIP2, TGFBR3, BMI1, RPL36A, PERP, EPHA4, FTH1, OGDH, ANXA2, RPS27, TES

Column: 262_2025_4102_MOESM1_ESM.xlsx-Supp_T8-Gene_Name_Ref
Genes (1045): LSP1, JUN, GCSAM, HSPH1, MXD1, C16orf54, SULT1C2, AMIGO1, RGCC, CDC20, CKS1B, CCT3, FLVCR2, ECT2, CCDC50, ARPC1B, YPEL5, CCR6, CASP4, ASB2, DNAJA1, GATA3, APOBEC3C, ST6GALNAC6, LY9, TNFRSF25, TRMT112, RNF19A, TNFAIP3, GEM, PDIA6, LRRK1, CCR5, ENO1, EMC7, IL21R, GCNT1, FOXP3, NCALD, HECTD2, ARID5A, ICOS, NDFIP1, IKZF4, ANKRD37, CDT1, SHCBP1, RPL3, IFI6, ARL6IP1, CRTAM, GNG5, EGFL6, IL6R, MCM2, GADD45A, SOSTDC1, JPT1, NDUFA12, CISH, KLRK1, DTX1, IL1A, EIF4G2, SLAMF1, SNRPC, S100A10, H2AX, MT-ND2, COMMD3, AFTPH, ITGB1, CD5, ZBTB32, CACYBP, IL27RA, ESCO2, HMGB1, RNF125, DAPL1, HOPX, MLKL, CD244, PDE4B, FKBP11, ANLN, LAG3, EMP3, OTX1, RAB5C, CD300A, S100A11, CKS2, RBBP7, LAIR2, MCL1, ACTN1, FAM3C, ACTB, DYNLRB1, HMGB3, CDC45, FKBP1A, SCMH1, PSMA7, ITGA6, TAGAP, DYNC2LI1, EPSTI1, RPL30, CD22, BCL2L1, MYBL2, MT-ATP6, RPL5, FAM241A, UCP2, CDCA5, DPYSL5, RAD51, INPP4B, IL18RAP, IGFLR1, MGP, BIRC3, CENPE, ID3, DPYSL2, AP3M2, MT-ND1, PSME2, PCNA, AHSA1, DUSP4, CXCL1, MAGED1, TAGLN2, NUDT5, DYNC1I2, CAV1, VCP, MRPL51, PPP1R15A, CENPW, IL12RB1, ZBED2, JAML, LSM10, MAD2L1, SMAGP, ATG12, CDC25B, HSPA1A, AP2M1, FGR, PTGER2, MAGEH1, UBE2L6, ST8SIA1, RNF181, ACP5, ADD3, AFF3, CD79A, FAM20A, RAD51AP1, CDCA3, MT1X, RTRAF, CORO1B, MRPL18, CKAP2L, CCSER1, IPMK, TNFRSF8, IFNGR1, PSMB6, TPT1, CCR8, SLC43A3, CITED2, RAP2B, TOX2, TUBA1B, ANKRD12, PCSK4, CYB561, ATP5MF, STAT1, CCR7, ANKRD10, H2AZ1, S1PR5, KLF2, P2RX7, C1orf21, SQSTM1, PTPN7, CD82, ITGA5, NOP10, FAS, S1PR1, IRF2, TICAM1, GK, SCML1, TYMP, PRDX5, IER3, SAMHD1, IL10, GOLIM4, CMTM8, TIGIT, FAM53B, ITFG1, LRATD1, NEU1, NELL2, WEE1, STK38, TPMT, NPRL3, CTNNB1, HMMR, PSMA5, REL, SH3BGRL, NDUFS6, P2RY8, NDUFAB1, SNAP47, ARL4A, ASF1B, ANXA1, PFKP, EDF1, DYNC2I2, DDX21, TRABD2A, LASP1, OTUD5, GNG2, EGR1, PLAC8, ZFAND2A, COMMD3-BMI1, GEN1, ELOF1, ANTXR2, MYL6B, CSF2, TK1, DUSP2, IL12RB2, CLK1, CKAP5, ARRDC2, CENPF, KIF18B, PRDX3, PSMA4, KIFC1, TFRC, FXYD7, PPP1R13B, DNPH1, ADAT2, TGFBI, FHIP1A, ST6GALNAC4, SLC43A1, TSHZ2, HSP90AB1, OAF, ZDHHC2, SERTAD1, CENPU, RGS1, ATM, CAMK1D, SAT1, TUBB, SH3BP5, PCLAF, KLF6, TXNDC17, PKM, GTSE1, FAM177A1, SPOCK2, KTN1, PDCD4, ACOT9, SMC4, PSMD8, CCNB2, LMNA, SESN1, CENPM, UBE2F, PKMYT1, SAMD9L, CD177, BEX3, ALG13, NEFL, YBX3, CDCA8, TCF7, SYPL1, LPAR6, IL7R, NDUFC2-KCTD14, DDX3X, GALNT3, ENTPD1, ACKR3, ISOC1, GPR132, NOP53, TSC22D3, PTGER4, IL2RA, RPL9, PRF1, TYMS, AHNAK, TMEM154, HLA-DQA2, TNP2, MAN1A2, VWF, GADD45B, LPXN, ATP2B1, TNFRSF18, HADHA, TGIF2-RAB5IF, LSR, NT5DC2, CXCR5, IGFBP7, IFNG, IDI1, PXN, KIT, SLC1A4, SPART, HMGN2, ETS1, RSL1D1, KDSR, DUT, PLCB1, SUMO2, AICDA, MAST4, ZWINT, MSC, NDUFA6, PASK, UBE2N, LRP8, SLC2A3, CD55, CCR4, ISG15, TES, EEF1B2, HSPA1L, PARK7, VDR, PSMB1, TBC1D8, FANK1, TNFRSF1B, TPRG1, NCAPG, YES1, SSBP2, HJURP, NDUFC2, C3AR1, TIMM17A, VIM, RBCK1, PSMB4, AHR, VMP1, SELENOK, SIRPG, CCR2, CCDC22, EPHA4, ELL2, EIF4A3, HLA-DPA1, ACSL3, WHRN, PERP, ANXA2, NOSIP, ACTR3C, RHOC, CTSC, STRN4, CALM3, RPS27L, IFI27, TPX2, PHPT1, ITGA7, COMT, AKAP5, NFKBIA, KLF3, HM13, APLP2, TWIST2, SEC14L1, MT-ND3, COL9A2, STIP1, MT-CO3, MORN4, GRINA, SAMD3, SLC38A2, WSB1, NRBP1, ATP8B2, RAPGEF5, SPEF2, PLA2G4F, SNX17, FOS, RBX1, COX17, MS4A6A, FOXP1, GPX1, SHANK1, MPP7, RIPOR2, BABAM2, WNT10A, DESI1, AVIL, BEX5, PIK3CG, ORC6, IL24, RPLP0, SRA1, ADPRH, LTB, TNFRSF4, NAB1, HMGA1, OAS3, FKBP4, SEC11C, CCN1, NAGK, ANP32B, BLNK, ARMH1, MOB3A, PPP1CA, MARCKSL1, BACE2, HLA-DRA, GPR155, MYC, SORL1, RANBP1, TNC, SH2D5, SLC35F2, GSTM3, DNAJB4, LRIG1, SH2B3, ZFP36L2, MTSS1, NDFIP2, TPP1, MT1F, HEMGN, GPRASP1, SESN3, LYST, VSIR, TLK1, EIF3E, MYO1E, CXCR3, MIIP, CDC16, TOP2A, TMEM163, CD74, TMIGD2, SPINT2, SLC5A3, CD8B, CRYBG1, C12orf57, RHBDD2, BTG3, TAX1BP1, HSPA6, ZFP36, RPL10, BBLN, RAB5IF, VCAM1, LMO7, TUBA8, CHD1, RSL24D1, CREM, KIF2C, RHOB, ANKRD28, CD79B, PHTF2, IRF5, TSPAN2, GABARAPL1, HSPE1, VAMP8, PCSK1N, RAB29, AGMAT, MT-CO2, LYAR, RPS27, PTP4A3, CUTA, ARPC1A, ATP6V1B2, RPL7, JMJD1C, KLRB1, DNAJB1, BUD31, SLC12A8, PFKFB3, GSDME, TESPA1, RASGRF2, FCRL1, TGFB1, DOK2, PPA1, AP1S2, CENPN, PAQR8, IL18R1, IL5, IL1R2, RAB10, LAMTOR5, CAMK4, DNAJC9, S100A6, MAL, IL32, PRNP, TXK, THBS4, LGALS1, PLEC, ISG20, RGS2, SIT1, ULK2, PPP2R5C, TRMT6, ANKH, AURKA, CD83, LEF1, PLPP1, SOCS1, HLA-DRB1, SFT2D1, GCLM, ADTRP, NME3, TNFRSF12A, ADGRG1, GOT2, SH3YL1, GBP4, LRRC2, CDC42EP3, GTF2IRD1, FTH1, CXCR6, FAAH2, IRF9, GOLGA7, SCD5, GCAT, YWHAH, CLSPN, PABPC1, ZSWIM1, TSPYL2, CXCL3, TPM4, PTMS, CASP1, HNRNPLL, CD69, SUV39H2, S1PR4, SCML4, RPL36A, MMP10, HLA-DQA1, C1orf162, ABHD6, TNFSF8, SURF4, GIMAP1, TNS3, ZBTB10, SYNPO, NUDT1, DVL3, SEC61A2, RPL22, GZMA, RPS13, KPNA2, CTNNA1, UBA1, OGDH, PSMC2, H1-4, SPC25, GSPT1, PHACTR2, PAK6, SERPINB9, CDC42SE1, COPS6, BNIP3, CLU, PSMB3, STAT3, GBP5, KIF20B, CXXC5, ZC2HC1A, SCO2, EFHD2, COX7A2L, H2AC20, PTPRJ, BACH2, CD226, TNFSF14, ARSB, AFAP1L2, FOSB, GIMAP4, LRRN3, UBASH3B, DPP4, ATOX1, PYCARD, CHORDC1, NEDD9, BMP7, RASGRP2, XCL1, FEN1, PMVK, NIBAN1, CD38, ROMO1, DYNLL1, TRADD, SMS, UBE2S, RPS3A, ETV7, CADM1, CST7, CRIP1, UBE2T, ZNF331, BAZ1A, COX5A, BST2, JUND, NSG1, SPATS2L, RPS5, TXN2, ILF2, CLNK, SLC7A5, CDKN2D, HSPA8, ADRM1, STARD7, OAS1, IL2RB, SOCS3, CAVIN3, CDKN3, KCNA3, SPC24, MELK, PTTG1, AUTS2, NAMPT, CD7, NFKB1, CMTM6, LAPTM4B, EBI3, DUSP1, MT-CO1, PSMD4, MKI67, CD8A, TAF4B, SAPCD2, GPR25, PGAP1, FADD, HLA-DMA, IL4R, MCM5, TPI1, FAM107B, BTG2, CDKN2A, CEACAM1, PAIP2, ODF2L, BMI1, TNIP1, GLIPR1, HPRT1, APBA2, CPQ, PAM, NR3C2, HSD3B7, TLE4, SLC25A3, ASPM, HADHB, SLC25A5, CNOT6L, SLAMF6, RASA3, RPL10A, LIF, CHMP2A, GPCPD1, ABLIM1, HES1, PTPN22, EPHX2, ATG5, DHFR, PON2, LY75, FZD2, CYSLTR1, TNFRSF13B, FCMR, NDUFB8, ITPK1, RARA, SLCO3A1, ATP5MC3, DSE, MT-ND4, BIN1, ADRB2, RPS29, GLRX, MCUB, OS9, ROPN1L, DEDD2, RPSA, RIC3, PDGFD, TNIP3, SLC2A8, ATP5F1B, GGH, S100A4, IL1R1, ARPP19, RHOG, PPM1G, KCNN4, DDIT3, LMCD1, CALR, CD28, RIMKLB, SELL, DHRS3, ACTA2, HMGB2, HAVCR2, EOMES, MBP, H1-5, BEX2, YWHAQ, AGTRAP, AURKB, SLC16A1, CD70, PIM2, RPL21, GIMAP7, NINJ2, SCD, ATF3, KIF23, BATF, PMAIP1, PSMD1, TROAP, WNT1, MEGF11, CYTH1, ABCB1, ALYREF, ART3, FANCL, ENPP5, ESM1, ICAM2, MT-ND4L, MAML2, SERPINB6, RRM2, TNFRSF9, MT1E, NFAT5, H1-3, IFI27L2, CUL9, COX7B, CCND2, NINJ1, BIRC5, KNL1, H4C3, CMC2, GBP2, TREML2, ATP6V1C2, GPR183, VCF1, LITAF, SDCBP, RPL17, UBC, TRIM69, SYNGR2, NSG2, MT-ND5, STMN1, CCL5, MRNIP, TCEA3, TUBA1A, THADA, GCHFR, IL18, HDAC7, MAPK11, SLC39A1, PSAP, HTATIP2, KLRC1, PLK1, CD40LG, GINS2, STAT4, LAMTOR2, WNT3, CDK1, CREB3L2, MZB1, NR4A1, RPS6KA2, SNX9, CPA3, CCL3, GTF3C6, SNX5, GIMAP5, COX8A, VAT1L, SPARC, LRRC61, SDC4, HSPB1, GZMK, BTG1, TNFAIP8, CCNA2, PDCD1, TOX, UGP2, TMEM71, SATB1, RPS12, TBC1D4, NOD2, BAG3, PIK3R1, SLC3A2, SMCHD1, H2AZ2, SC5D, C7orf25, DENND5A, MYBL1, PPFIBP2, PSMC3, LAYN, AIF1, DLGAP5, CASP9, CRADD, PRKCI, LAP3, PIF1, TGFBR3, CD58, TIMP1, MAP1LC3A, FGFBP2, PSMA2, TNFSF4, DSTN, GSTO1, DNM1L, CCL22, PRDX2, CSF1, RUNX2, RBPJ, SQOR, MRPS6, DTL, RAD9A, MT-CYB, NR2F6, PRDX1, TNFSF11, HSPD1, POMP, KCNMB1, PRG2, SERPINA9, CDIP1, TXN, CMSS1, EEF1G, ZNF540, EZR, HSP90AA1, SKIL, TRAF1, NUF2, HOXB2, NUSAP1, DUSP6, HLA-DRB5, TMX1, DDOST, EEF1A1, PHLDA1, TRAF3, LY75-CD302, WDR74, SH2D2A, NDUFB3, HIPK2, ELAPOR1, ADGRE5, SUMO1, SNAPC1, AP2S1, SERPINH1, RILPL2, PRXL2C, GABARAP, CTLA4, PPP1CB, GRSF1, RDH10, HSPA1B, PRKAA2, ABHD3, LGALS3, CRIP2, SARAF, UBE2C, ADAM19, TMEM106C, INPP5F, FDPS, CDKN1A, CYCS, NCOA3, LTA, CARD16, RPS10, IFI35, ADORA2A, AQP3, FXYD2, CD80, TNFRSF10D, MPZL3, RORA, CD27, GALM, NSF, MX1, SERINC5, SAMSN1, KIF22
